Paper: PMC10776601 (part 11 of 47)
Source: Rummagene, which extracts columns of genes from supplementary tables. Genes are given as human symbols even where the study used another organism, and not in the table's order.

Column: 41598_2024_51427_MOESM2_ESM.xlsx-4_shScrDMSO_Jensen_Enrichr-Unnamed_423
Caption: DMSO and shMfn1 TMZ cells, respectively, detected in three replicates per condition (Supplementary Dataset **S1**)  Supplementary Dataset S1
Genes (11): BASP1, CCT6A, CLIC1, CTSB, GLB1, GNAI2, HADH, MANF, OTUB1, PTPRS, XPNPEP1

Column: 41598_2024_51427_MOESM2_ESM.xlsx-4_shScrDMSO_Jensen_Enrichr-Unnamed_424
Caption: DMSO and shMfn1 TMZ cells, respectively, detected in three replicates per condition (Supplementary Dataset **S1**)  Supplementary Dataset S1
Genes (11): AIMP1, CAP1, CTSC, CTSZ, GLB1, KHSRP, PDXK, PSPH, PURB, SCLY, TF

Column: 41598_2024_51427_MOESM2_ESM.xlsx-4_shScrDMSO_Jensen_Enrichr-Unnamed_425
Caption: DMSO and shMfn1 TMZ cells, respectively, detected in three replicates per condition (Supplementary Dataset **S1**)  Supplementary Dataset S1
Genes (11): CCT3, CST3, CTSB, DCTN2, GDI2, H4C1, KIF5B, RPS26, SCLY, SH3GL1, SSBP1

Column: 41598_2024_51427_MOESM2_ESM.xlsx-4_shScrDMSO_Jensen_Enrichr-Unnamed_426
Caption: DMSO and shMfn1 TMZ cells, respectively, detected in three replicates per condition (Supplementary Dataset **S1**)  Supplementary Dataset S1
Genes (10): ARHGDIA, CAP1, CCT2, CCT6A, LMNA, OLA1, PDIA3, RPS28, SLC3A2, SSBP1

Column: 41598_2024_51427_MOESM2_ESM.xlsx-4_shScrDMSO_Jensen_Enrichr-Unnamed_427
Caption: DMSO and shMfn1 TMZ cells, respectively, detected in three replicates per condition (Supplementary Dataset **S1**)  Supplementary Dataset S1
Genes (9): AKR1B1, ARHGDIB, CCT3, CCT8, DBNL, GRB2, HSPD1, TF, TMOD3

Column: 41598_2024_51427_MOESM2_ESM.xlsx-4_shScrDMSO_Jensen_Enrichr-Unnamed_428
Caption: DMSO and shMfn1 TMZ cells, respectively, detected in three replicates per condition (Supplementary Dataset **S1**)  Supplementary Dataset S1
Genes (9): ADAM10, CAND1, CCT2, FAM3C, GAA, H4C1, MGAT2, PCSK9, RPS20

Column: 41598_2024_51427_MOESM2_ESM.xlsx-4_shScrDMSO_Jensen_Enrichr-Unnamed_429
Caption: DMSO and shMfn1 TMZ cells, respectively, detected in three replicates per condition (Supplementary Dataset **S1**)  Supplementary Dataset S1
Genes (9): AKR1A1, AP2A1, CALR, CCT7, DBNL, HADH, MAT2A, PCOLCE, RPS28

Column: 41598_2024_51427_MOESM2_ESM.xlsx-4_shScrDMSO_Jensen_Enrichr-Unnamed_430
Caption: DMSO and shMfn1 TMZ cells, respectively, detected in three replicates per condition (Supplementary Dataset **S1**)  Supplementary Dataset S1
Genes (9): ANP32B, GAA, GPC6, OXCT1, PDIA6, PEPD, PSPH, RAET1E, RHOG

Column: 41598_2024_51427_MOESM2_ESM.xlsx-4_shScrDMSO_Jensen_Enrichr-Unnamed_431
Caption: DMSO and shMfn1 TMZ cells, respectively, detected in three replicates per condition (Supplementary Dataset **S1**)  Supplementary Dataset S1
Genes (9): ACTR1A, AKR1A1, CACYBP, CALM1, CALU, DCPS, MAN1C1, PDIA4, SH3GL1

Column: 41598_2024_51427_MOESM2_ESM.xlsx-4_shScrDMSO_Jensen_Enrichr-Unnamed_432
Caption: DMSO and shMfn1 TMZ cells, respectively, detected in three replicates per condition (Supplementary Dataset **S1**)  Supplementary Dataset S1
Genes (9): BPNT1, CCT5, GRB2, HINT1, ITM2B, PDIA3, PROCR, RHOG, UCHL3

Column: 41598_2024_51427_MOESM2_ESM.xlsx-4_shScrDMSO_Jensen_Enrichr-Unnamed_433
Caption: DMSO and shMfn1 TMZ cells, respectively, detected in three replicates per condition (Supplementary Dataset **S1**)  Supplementary Dataset S1
Genes (9): ACTR1B, ADAM17, BUB3, CACYBP, CCT4, ECM1, NME1, RPS20, TMOD3

Column: 41598_2024_51427_MOESM2_ESM.xlsx-4_shScrDMSO_Jensen_Enrichr-Unnamed_434
Caption: DMSO and shMfn1 TMZ cells, respectively, detected in three replicates per condition (Supplementary Dataset **S1**)  Supplementary Dataset S1
Genes (10): ADAM10, CALR, CLIC4, DYNC1H1, LAMB2, NME1, NUDCD2, PSPC1, RAP2C, UCHL3

Column: 41598_2024_51427_MOESM2_ESM.xlsx-4_shScrDMSO_Jensen_Enrichr-Unnamed_435
Caption: DMSO and shMfn1 TMZ cells, respectively, detected in three replicates per condition (Supplementary Dataset **S1**)  Supplementary Dataset S1
Genes (10): ANP32B, DNAJB11, HYAL1, LAMB1, NME1, NPM1, PCOLCE, PTPRS, RAP2B, RAP2C

Column: 41598_2024_51427_MOESM2_ESM.xlsx-4_shScrDMSO_Jensen_Enrichr-Unnamed_436
Caption: DMSO and shMfn1 TMZ cells, respectively, detected in three replicates per condition (Supplementary Dataset **S1**)  Supplementary Dataset S1
Genes (10): CALM1, CTSZ, CTTN, MYADM, NAP1L1, PDIA6, RAP2B, RAP2C, SDF4, SORT1

Column: 41598_2024_51427_MOESM2_ESM.xlsx-4_shScrDMSO_Jensen_Enrichr-Unnamed_437
Caption: DMSO and shMfn1 TMZ cells, respectively, detected in three replicates per condition (Supplementary Dataset **S1**)  Supplementary Dataset S1
Genes (10): AP2B1, CANX, CMPK1, CTTN, GDI2, ITM2B, PDIA4, PHGDH, RAP2B, SOD1

Column: 41598_2024_51427_MOESM2_ESM.xlsx-4_shScrDMSO_Jensen_Enrichr-Unnamed_438
Caption: DMSO and shMfn1 TMZ cells, respectively, detected in three replicates per condition (Supplementary Dataset **S1**)  Supplementary Dataset S1
Genes (10): CANX, CTTN, ECM1, GLB1, OLA1, PPIB, PROCR, QSOX1, RAB11A, UFC1

Column: 41598_2024_51427_MOESM2_ESM.xlsx-4_shScrDMSO_Jensen_Enrichr-Unnamed_439
Caption: DMSO and shMfn1 TMZ cells, respectively, detected in three replicates per condition (Supplementary Dataset **S1**)  Supplementary Dataset S1
Genes (10): ADAM17, AKR1B1, B3GNT2, CANX, GALM, NEDD4, NRP2, PPID, RAC1, UFC1

Column: 41598_2024_51427_MOESM2_ESM.xlsx-4_shScrDMSO_Jensen_Enrichr-Unnamed_440
Caption: DMSO and shMfn1 TMZ cells, respectively, detected in three replicates per condition (Supplementary Dataset **S1**)  Supplementary Dataset S1
Genes (10): ATP6V1A, B3GNT2, CLIC4, HNRNPA2B1, PCSK9, PSPC1, SPTAN1, TAX1BP3, UFC1, VIM

Column: 41598_2024_51427_MOESM2_ESM.xlsx-4_shScrDMSO_Jensen_Enrichr-Unnamed_441
Caption: DMSO and shMfn1 TMZ cells, respectively, detected in three replicates per condition (Supplementary Dataset **S1**)  Supplementary Dataset S1
Genes (10): ALDOC, B3GNT2, CTSD, DDX6, DNAJB11, IDE, PTPRS, SCLY, TAX1BP3, TCEA1

Column: 41598_2024_51427_MOESM2_ESM.xlsx-4_shScrDMSO_Jensen_Enrichr-Unnamed_442
Caption: DMSO and shMfn1 TMZ cells, respectively, detected in three replicates per condition (Supplementary Dataset **S1**)  Supplementary Dataset S1
Genes (10): ALDOC, CD47, CLIC1, CTSZ, HDGF, IDI1, MYADM, PEPD, SSBP1, TAX1BP3

Column: 41598_2024_51427_MOESM2_ESM.xlsx-4_shScrDMSO_Jensen_Enrichr-Unnamed_443
Caption: DMSO and shMfn1 TMZ cells, respectively, detected in three replicates per condition (Supplementary Dataset **S1**)  Supplementary Dataset S1
Genes (9): ALDOC, CD47, CD81, CMPK1, CTSC, CX3CL1, GDI2, PABPC1, VCP

Column: 41598_2024_51427_MOESM2_ESM.xlsx-4_shScrDMSO_Jensen_Enrichr-Unnamed_444
Caption: DMSO and shMfn1 TMZ cells, respectively, detected in three replicates per condition (Supplementary Dataset **S1**)  Supplementary Dataset S1
Genes (9): ACTR1A, CD47, CTSB, DDX5, MFGE8, OLA1, PABPC1, PEBP1, PPIB

Column: 41598_2024_51427_MOESM2_ESM.xlsx-4_shScrDMSO_Jensen_Enrichr-Unnamed_445
Caption: DMSO and shMfn1 TMZ cells, respectively, detected in three replicates per condition (Supplementary Dataset **S1**)  Supplementary Dataset S1
Genes (9): AKR1B1, ALDOA, CAP1, CTSO, MFGE8, PABPC1, PPID, PSMD12, PVR

Column: 41598_2024_51427_MOESM2_ESM.xlsx-4_shScrDMSO_Jensen_Enrichr-Unnamed_446
Caption: DMSO and shMfn1 TMZ cells, respectively, detected in three replicates per condition (Supplementary Dataset **S1**)  Supplementary Dataset S1
Genes (9): ALDOA, ATP6V1A, CCT3, CD44, COPA, HINT1, MFGE8, NARS1, PCSK9

Column: 41598_2024_51427_MOESM2_ESM.xlsx-4_shScrDMSO_Jensen_Enrichr-Unnamed_447
Caption: DMSO and shMfn1 TMZ cells, respectively, detected in three replicates per condition (Supplementary Dataset **S1**)  Supplementary Dataset S1
Genes (9): ACTR1B, ALDOA, CCT2, CD44, DDR2, DDX6, EFTUD2, IDE, TSG101

Column: 41598_2024_51427_MOESM2_ESM.xlsx-4_shScrDMSO_Jensen_Enrichr-Unnamed_448
Caption: DMSO and shMfn1 TMZ cells, respectively, detected in three replicates per condition (Supplementary Dataset **S1**)  Supplementary Dataset S1
Genes (9): BASP1, CD44, DBNL, DDR2, IDI1, NUDCD2, PEPD, RAB7A, RBM8A

Column: 41598_2024_51427_MOESM2_ESM.xlsx-4_shScrDMSO_Jensen_Enrichr-Unnamed_449
Caption: DMSO and shMfn1 TMZ cells, respectively, detected in three replicates per condition (Supplementary Dataset **S1**)  Supplementary Dataset S1
Genes (9): CX3CL1, DDR2, GAA, HYAL1, KHSRP, NAPA, PSMD13, RAB7A, VCP

Column: 41598_2024_51427_MOESM2_ESM.xlsx-4_shScrDMSO_Jensen_Enrichr-Unnamed_450
Caption: DMSO and shMfn1 TMZ cells, respectively, detected in three replicates per condition (Supplementary Dataset **S1**)  Supplementary Dataset S1
Genes (9): ACTR1A, AKR1A1, CD63, DDX5, FBLN1, KIF5B, NAPA, RAB7A, SDF4

Column: 41598_2024_51427_MOESM2_ESM.xlsx-4_shScrDMSO_Jensen_Enrichr-Unnamed_451
Caption: DMSO and shMfn1 TMZ cells, respectively, detected in three replicates per condition (Supplementary Dataset **S1**)  Supplementary Dataset S1
Genes (9): ARHGDIA, CD63, CTSO, NAPA, NDRG1, PHGDH, PSMD12, RHOG, STX12

Column: 41598_2024_51427_MOESM2_ESM.xlsx-4_shScrDMSO_Jensen_Enrichr-Unnamed_452
Caption: DMSO and shMfn1 TMZ cells, respectively, detected in three replicates per condition (Supplementary Dataset **S1**)  Supplementary Dataset S1
Genes (9): ARHGDIB, CACYBP, CD63, COPA, CSTB, HINT1, PLD3, QSOX1, STX12

Column: 41598_2024_51427_MOESM2_ESM.xlsx-4_shScrDMSO_Jensen_Enrichr-Unnamed_453
Caption: DMSO and shMfn1 TMZ cells, respectively, detected in three replicates per condition (Supplementary Dataset **S1**)  Supplementary Dataset S1
Genes (9): ACTR1B, CSTB, FAM3C, FBLN5, PCNA, RAC1, STX12, TSG101, UCHL3

Column: 41598_2024_51427_MOESM2_ESM.xlsx-4_shScrDMSO_Jensen_Enrichr-Unnamed_454
Caption: DMSO and shMfn1 TMZ cells, respectively, detected in three replicates per condition (Supplementary Dataset **S1**)  Supplementary Dataset S1
Genes (9): AHCY, CSTB, HADH, NME1, NUDCD2, PCNA, RBM8A, SDCBP, SPTAN1

Column: 41598_2024_51427_MOESM2_ESM.xlsx-4_shScrDMSO_Jensen_Enrichr-Unnamed_455
Caption: DMSO and shMfn1 TMZ cells, respectively, detected in three replicates per condition (Supplementary Dataset **S1**)  Supplementary Dataset S1
Genes (9): AHCY, CST6, CTSD, DPP7, HYAL1, PCNA, PSMD13, PSPH, RAP2C

Column: 41598_2024_51427_MOESM2_ESM.xlsx-4_shScrDMSO_Jensen_Enrichr-Unnamed_456
Caption: DMSO and shMfn1 TMZ cells, respectively, detected in three replicates per condition (Supplementary Dataset **S1**)  Supplementary Dataset S1
Genes (9): AHCY, CLIC1, CST6, FBLN1, GNAI2, MAN2A1, RAP2B, SDF4, SH3GL1

Column: 41598_2024_51427_MOESM2_ESM.xlsx-4_shScrDMSO_Jensen_Enrichr-Unnamed_457
Caption: DMSO and shMfn1 TMZ cells, respectively, detected in three replicates per condition (Supplementary Dataset **S1**)  Supplementary Dataset S1
Genes (9): CST3, CST6, CTSC, CTTN, GNAI2, NDRG1, PDIA3, PHGDH, UAP1L1

Column: 41598_2024_51427_MOESM2_ESM.xlsx-4_shScrDMSO_Jensen_Enrichr-Unnamed_458
Caption: DMSO and shMfn1 TMZ cells, respectively, detected in three replicates per condition (Supplementary Dataset **S1**)  Supplementary Dataset S1
Genes (9): ATP6V1H, CANX, CST3, CTSB, GNAI2, PLD3, PPP2CA, QSOX1, TMOD3

Column: 41598_2024_51427_MOESM2_ESM.xlsx-4_shScrDMSO_Jensen_Enrichr-Unnamed_459
Caption: DMSO and shMfn1 TMZ cells, respectively, detected in three replicates per condition (Supplementary Dataset **S1**)  Supplementary Dataset S1
Genes (9): APLP2, CAP1, CREG1, CST3, FBLN5, PPP2CA, RAC1, UFC1, YARS1

Column: 41598_2024_51427_MOESM2_ESM.xlsx-4_shScrDMSO_Jensen_Enrichr-Unnamed_460
Caption: DMSO and shMfn1 TMZ cells, respectively, detected in three replicates per condition (Supplementary Dataset **S1**)  Supplementary Dataset S1
Genes (9): ADAM10, B3GNT2, CCT3, CREG1, HSPA9, MGAT5, PPP2CA, SDCBP, SPTAN1

Column: 41598_2024_51427_MOESM2_ESM.xlsx-4_shScrDMSO_Jensen_Enrichr-Unnamed_461
Caption: DMSO and shMfn1 TMZ cells, respectively, detected in three replicates per condition (Supplementary Dataset **S1**)  Supplementary Dataset S1
Genes (9): CCT2, CREG1, CTSD, DPP7, FDPS, GPC1, MGAT5, PCOLCE, TAX1BP3

Column: 41598_2024_51427_MOESM2_ESM.xlsx-4_shScrDMSO_Jensen_Enrichr-Unnamed_462
Caption: DMSO and shMfn1 TMZ cells, respectively, detected in three replicates per condition (Supplementary Dataset **S1**)  Supplementary Dataset S1
Genes (9): ALDOC, CCT8, CLIC1, DBNL, GPC1, MAN2A1, MGAT5, PDIA6, UBE2I

Column: 41598_2024_51427_MOESM2_ESM.xlsx-4_shScrDMSO_Jensen_Enrichr-Unnamed_463
Caption: DMSO and shMfn1 TMZ cells, respectively, detected in three replicates per condition (Supplementary Dataset **S1**)  Supplementary Dataset S1
Genes (9): CBX3, CCT7, CCT8, CD47, CTSC, GAA, GPC1, PDIA4, UAP1L1

Column: 41598_2024_51427_MOESM2_ESM.xlsx-4_shScrDMSO_Jensen_Enrichr-Unnamed_464
Caption: DMSO and shMfn1 TMZ cells, respectively, detected in three replicates per condition (Supplementary Dataset **S1**)  Supplementary Dataset S1
Genes (9): AKR1A1, ATP6V1H, CCT5, CCT7, CCT8, CTSB, HSPA4, PABPC1, PROCR

Column: 41598_2024_51427_MOESM2_ESM.xlsx-4_shScrDMSO_Jensen_Enrichr-Unnamed_465
Caption: DMSO and shMfn1 TMZ cells, respectively, detected in three replicates per condition (Supplementary Dataset **S1**)  Supplementary Dataset S1
Genes (9): ADAM17, CAP1, CCT4, CCT5, CCT7, MFGE8, NONO, RHOG, YARS1

Column: 41598_2024_51427_MOESM2_ESM.xlsx-4_shScrDMSO_Jensen_Enrichr-Unnamed_466
Caption: DMSO and shMfn1 TMZ cells, respectively, detected in three replicates per condition (Supplementary Dataset **S1**)  Supplementary Dataset S1
Genes (9): ALDOA, CCT3, CCT4, CCT5, DYNC1H1, HSPA9, IDH2, KIF23, PSPC1

Column: 41598_2024_51427_MOESM2_ESM.xlsx-4_shScrDMSO_Jensen_Enrichr-Unnamed_467
Caption: DMSO and shMfn1 TMZ cells, respectively, detected in three replicates per condition (Supplementary Dataset **S1**)  Supplementary Dataset S1
Genes (9): CACYBP, CBX1, CCT2, CCT4, CD44, DNAJB11, DYNC1H1, FDPS, RAB11A

Column: 41598_2024_51427_MOESM2_ESM.xlsx-4_shScrDMSO_Jensen_Enrichr-Unnamed_468
Caption: DMSO and shMfn1 TMZ cells, respectively, detected in three replicates per condition (Supplementary Dataset **S1**)  Supplementary Dataset S1
Genes (9): DBNL, DDR2, DYNC1H1, FKBP1A, MSN, MYADM, RAB11A, UBE2I, UCHL3

Column: 41598_2024_51427_MOESM2_ESM.xlsx-4_shScrDMSO_Jensen_Enrichr-Unnamed_469
Caption: DMSO and shMfn1 TMZ cells, respectively, detected in three replicates per condition (Supplementary Dataset **S1**)  Supplementary Dataset S1
Genes (9): CBX3, CMPK1, FKBP1A, GAA, GGH, NEDD4, NME1, RAB11A, RAB7A

Column: 41598_2024_51427_MOESM2_ESM.xlsx-4_shScrDMSO_Jensen_Enrichr-Unnamed_470
Caption: DMSO and shMfn1 TMZ cells, respectively, detected in three replicates per condition (Supplementary Dataset **S1**)  Supplementary Dataset S1
Genes (9): AKR1A1, CAPZA1, FKBP1A, HSPA4, NAPA, NEDD4, PPIB, RAP2C, TBCA

Column: 41598_2024_51427_MOESM2_ESM.xlsx-4_shScrDMSO_Jensen_Enrichr-Unnamed_471
Caption: DMSO and shMfn1 TMZ cells, respectively, detected in three replicates per condition (Supplementary Dataset **S1**)  Supplementary Dataset S1
Genes (9): CAPZA1, CD63, EIF2S2, NEDD4, NONO, PPID, QPCT, RAP2B, RHOG

Column: 41598_2024_51427_MOESM2_ESM.xlsx-4_shScrDMSO_Jensen_Enrichr-Unnamed_472
Caption: DMSO and shMfn1 TMZ cells, respectively, detected in three replicates per condition (Supplementary Dataset **S1**)  Supplementary Dataset S1
Genes (9): ATP6V1A, CAPZA1, CTTN, EIF2S1, HNRNPA2B1, IDH2, KIF23, QPCT, STX12

Column: 41598_2024_51427_MOESM2_ESM.xlsx-4_shScrDMSO_Jensen_Enrichr-Unnamed_473
Caption: DMSO and shMfn1 TMZ cells, respectively, detected in three replicates per condition (Supplementary Dataset **S1**)  Supplementary Dataset S1
Genes (9): CACYBP, CANX, CAPZA2, CBX1, CSTB, DDX6, HNRNPA2B1, IGF2R, QPCT

Column: 41598_2024_51427_MOESM2_ESM.xlsx-4_shScrDMSO_Jensen_Enrichr-Unnamed_474
Caption: DMSO and shMfn1 TMZ cells, respectively, detected in three replicates per condition (Supplementary Dataset **S1**)  Supplementary Dataset S1
Genes (9): CAPRIN1, CAPZA2, HNRNPA2B1, IDI1, MSN, PCNA, SCARB1, UCHL3, UFC1

Column: 41598_2024_51427_MOESM2_ESM.xlsx-4_shScrDMSO_Jensen_Enrichr-Unnamed_475
Caption: DMSO and shMfn1 TMZ cells, respectively, detected in three replicates per condition (Supplementary Dataset **S1**)  Supplementary Dataset S1
Genes (9): AHCY, B3GNT2, CAPZA2, CD81, GGH, GNAS, NME1, SCARB1, VCP

Column: 41598_2024_51427_MOESM2_ESM.xlsx-4_shScrDMSO_Jensen_Enrichr-Unnamed_476
Caption: DMSO and shMfn1 TMZ cells, respectively, detected in three replicates per condition (Supplementary Dataset **S1**)  Supplementary Dataset S1
Genes (9): CD81, CHMP2A, CST6, DDX5, PEBP1, RAP2C, SCARB1, TAX1BP3, TBCA

Column: 41598_2024_51427_MOESM2_ESM.xlsx-4_shScrDMSO_Jensen_Enrichr-Unnamed_477
Caption: DMSO and shMfn1 TMZ cells, respectively, detected in three replicates per condition (Supplementary Dataset **S1**)  Supplementary Dataset S1
Genes (9): ALDOC, CD81, CYCS, EIF2S2, GNAI2, PEBP1, PSMD12, PVR, RAP2B

Column: 41598_2024_51427_MOESM2_ESM.xlsx-4_shScrDMSO_Jensen_Enrichr-Unnamed_478
Caption: DMSO and shMfn1 TMZ cells, respectively, detected in three replicates per condition (Supplementary Dataset **S1**)  Supplementary Dataset S1
Genes (9): ACTG2, CD47, COPA, CST3, CTTN, EIF2S1, PEBP1, PVR, UBA1

Column: 41598_2024_51427_MOESM2_ESM.xlsx-4_shScrDMSO_Jensen_Enrichr-Unnamed_479
Caption: DMSO and shMfn1 TMZ cells, respectively, detected in three replicates per condition (Supplementary Dataset **S1**)  Supplementary Dataset S1
Genes (9): ACTG1, ACTG2, CANX, IGF2R, MAN2B1, PABPC1, PPP2CA, PVR, TSG101

Column: 41598_2024_51427_MOESM2_ESM.xlsx-4_shScrDMSO_Jensen_Enrichr-Unnamed_480
Caption: DMSO and shMfn1 TMZ cells, respectively, detected in three replicates per condition (Supplementary Dataset **S1**)  Supplementary Dataset S1
Genes (9): ACTG1, ACTG2, BLMH, CAPRIN1, CREG1, MFGE8, NARS1, RBM8A, UFC1

Column: 41598_2024_51427_MOESM2_ESM.xlsx-4_shScrDMSO_Jensen_Enrichr-Unnamed_481
Caption: DMSO and shMfn1 TMZ cells, respectively, detected in three replicates per condition (Supplementary Dataset **S1**)  Supplementary Dataset S1
Genes (9): ACTG1, B3GNT2, BASP1, CRELD2, GNAS, MGAT5, NARS1, PSMD13, UBE2K

Column: 41598_2024_51427_MOESM2_ESM.xlsx-4_shScrDMSO_Jensen_Enrichr-Unnamed_482
Caption: DMSO and shMfn1 TMZ cells, respectively, detected in three replicates per condition (Supplementary Dataset **S1**)  Supplementary Dataset S1
Genes (9): ALDOA, ARHGDIA, BASP1, CHMP2A, COPE, FBLN1, GPC1, NARS1, TAX1BP3

Column: 41598_2024_51427_MOESM2_ESM.xlsx-4_shScrDMSO_Jensen_Enrichr-Unnamed_483
Caption: DMSO and shMfn1 TMZ cells, respectively, detected in three replicates per condition (Supplementary Dataset **S1**)  Supplementary Dataset S1
Genes (9): ALDOC, ARHGDIA, ARHGDIB, BASP1, CCT8, CD44, CYCS, GALK1, NDRG1

Column: 41598_2024_51427_MOESM2_ESM.xlsx-4_shScrDMSO_Jensen_Enrichr-Unnamed_484
Caption: DMSO and shMfn1 TMZ cells, respectively, detected in three replicates per condition (Supplementary Dataset **S1**)  Supplementary Dataset S1
Genes (9): ARHGDIA, ARHGDIB, CCT7, CD47, COTL1, DDR2, PLD3, UBA1, YWHAE

Column: 41598_2024_51427_MOESM2_ESM.xlsx-4_shScrDMSO_Jensen_Enrichr-Unnamed_485
Caption: DMSO and shMfn1 TMZ cells, respectively, detected in three replicates per condition (Supplementary Dataset **S1**)  Supplementary Dataset S1
Genes (9): ARHGDIB, CCT5, COTL1, FBLN5, LGALS3BP, MAN2B1, PABPC1, RAB7A, SIRPA

Column: 41598_2024_51427_MOESM2_ESM.xlsx-4_shScrDMSO_Jensen_Enrichr-Unnamed_486
Caption: DMSO and shMfn1 TMZ cells, respectively, detected in three replicates per condition (Supplementary Dataset **S1**)  Supplementary Dataset S1
Genes (9): B4GALT3, BLMH, CCT4, COTL1, FAM3C, MFGE8, NAPA, SDCBP, SIRPA

Column: 41598_2024_51427_MOESM2_ESM.xlsx-4_shScrDMSO_Jensen_Enrichr-Unnamed_487
Caption: DMSO and shMfn1 TMZ cells, respectively, detected in three replicates per condition (Supplementary Dataset **S1**)  Supplementary Dataset S1
Genes (9): CD63, CRELD2, DPP7, DYNC1H1, FAM3C, PDIA3, PRKCSH, SIRPA, UBE2K

Column: 41598_2024_51427_MOESM2_ESM.xlsx-4_shScrDMSO_Jensen_Enrichr-Unnamed_488
Caption: DMSO and shMfn1 TMZ cells, respectively, detected in three replicates per condition (Supplementary Dataset **S1**)  Supplementary Dataset S1
Genes (9): ALDOA, APLP2, COPE, FAM3C, MAN2A1, PDIA3, SORT1, STX12, YWHAB

Column: 41598_2024_51427_MOESM2_ESM.xlsx-4_shScrDMSO_Jensen_Enrichr-Unnamed_489
Caption: DMSO and shMfn1 TMZ cells, respectively, detected in three replicates per condition (Supplementary Dataset **S1**)  Supplementary Dataset S1
Genes (9): AP2B1, APLP2, CD44, CSTB, GALK1, LAMC1, PDIA3, SHISA5, UAP1L1

Column: 41598_2024_51427_MOESM2_ESM.xlsx-4_shScrDMSO_Jensen_Enrichr-Unnamed_490
Caption: DMSO and shMfn1 TMZ cells, respectively, detected in three replicates per condition (Supplementary Dataset **S1**)  Supplementary Dataset S1
Genes (9): ADAM10, APLP2, ATP6V1H, DDR2, PCNA, RAB11A, SHISA5, YBX1, YWHAE

Column: 41598_2024_51427_MOESM2_ESM.xlsx-4_shScrDMSO_Jensen_Enrichr-Unnamed_491
Caption: DMSO and shMfn1 TMZ cells, respectively, detected in three replicates per condition (Supplementary Dataset **S1**)  Supplementary Dataset S1
Genes (9): ADAM10, AHCY, ELAVL1, FKBP1A, KRT78, LGALS3BP, RAB7A, SHISA5, YARS1

Column: 41598_2024_51427_MOESM2_ESM.xlsx-4_shScrDMSO_Jensen_Enrichr-Unnamed_492
Caption: DMSO and shMfn1 TMZ cells, respectively, detected in three replicates per condition (Supplementary Dataset **S1**)  Supplementary Dataset S1
Genes (9): ADAM10, B4GALT3, EPDR1, HSPA9, KRT78, LMNB1, NAPA, NEDD4, PAPLN

Column: 41598_2024_51427_MOESM2_ESM.xlsx-4_shScrDMSO_Jensen_Enrichr-Unnamed_493
Caption: DMSO and shMfn1 TMZ cells, respectively, detected in three replicates per condition (Supplementary Dataset **S1**)  Supplementary Dataset S1
Genes (9): CAPZA1, CD63, CST6, EPDR1, FDPS, KRT78, PCOLCE, PRKCSH, RBM3

Column: 41598_2024_51427_MOESM2_ESM.xlsx-4_shScrDMSO_Jensen_Enrichr-Unnamed_494
Caption: DMSO and shMfn1 TMZ cells, respectively, detected in three replicates per condition (Supplementary Dataset **S1**)  Supplementary Dataset S1
Genes (9): ATP1B3, EPDR1, GNAI2, LASP1, PCOLCE, QPCT, STX12, UBE2I, YWHAB

Column: 41598_2024_51427_MOESM2_ESM.xlsx-4_shScrDMSO_Jensen_Enrichr-Unnamed_495
Caption: DMSO and shMfn1 TMZ cells, respectively, detected in three replicates per condition (Supplementary Dataset **S1**)  Supplementary Dataset S1
Genes (9): ATP1B3, CA6, CBX3, CST3, CSTB, HNRNPA2B1, KRT77, LAMC1, PCOLCE

Column: 41598_2024_51427_MOESM2_ESM.xlsx-4_shScrDMSO_Jensen_Enrichr-Unnamed_496
Caption: DMSO and shMfn1 TMZ cells, respectively, detected in three replicates per condition (Supplementary Dataset **S1**)  Supplementary Dataset S1
Genes (9): ATP1B3, CAPZA2, HSPA4, KRT76, KRT77, PCNA, PPP2CA, YBX1, YWHAG

Column: 41598_2024_51427_MOESM2_ESM.xlsx-4_shScrDMSO_Jensen_Enrichr-Unnamed_497
Caption: DMSO and shMfn1 TMZ cells, respectively, detected in three replicates per condition (Supplementary Dataset **S1**)  Supplementary Dataset S1
Genes (9): AHCY, COPG2, CREG1, ELAVL1, KRT76, KRT77, NONO, PDIA6, YWHAH

Column: 41598_2024_51427_MOESM2_ESM.xlsx-4_shScrDMSO_Jensen_Enrichr-Unnamed_498
Caption: DMSO and shMfn1 TMZ cells, respectively, detected in three replicates per condition (Supplementary Dataset **S1**)  Supplementary Dataset S1
Genes (9): ATP6AP1, COPG1, EEF1A1, IDH2, KRT76, LMNB1, MGAT5, PAPLN, PDIA6

Column: 41598_2024_51427_MOESM2_ESM.xlsx-4_shScrDMSO_Jensen_Enrichr-Unnamed_499
Caption: DMSO and shMfn1 TMZ cells, respectively, detected in three replicates per condition (Supplementary Dataset **S1**)  Supplementary Dataset S1
Genes (9): CBX1, CST6, EEF1A1, GLRX3, GPC1, PDIA6, PROCR, RBM3, SCARB1

Column: 41598_2024_51427_MOESM2_ESM.xlsx-4_shScrDMSO_Jensen_Enrichr-Unnamed_500
Caption: DMSO and shMfn1 TMZ cells, respectively, detected in three replicates per condition (Supplementary Dataset **S1**)  Supplementary Dataset S1
Genes (9): CD81, EEF1A1, GLRX5, GNAI2, LASP1, LMNA, MSN, MYADM, PROCR

Column: 41598_2024_51427_MOESM2_ESM.xlsx-4_shScrDMSO_Jensen_Enrichr-Unnamed_501
Caption: DMSO and shMfn1 TMZ cells, respectively, detected in three replicates per condition (Supplementary Dataset **S1**)  Supplementary Dataset S1
Genes (9): ATP6AP2, CA6, CCT8, CMPK1, CST3, GGH, MYADM, PEBP1, PROCR

Column: 41598_2024_51427_MOESM2_ESM.xlsx-4_shScrDMSO_Jensen_Enrichr-Unnamed_502
Caption: DMSO and shMfn1 TMZ cells, respectively, detected in three replicates per condition (Supplementary Dataset **S1**)  Supplementary Dataset S1
Genes (9): CCT7, CHMP4B, CMPK1, MYADM, PPP2CA, PVR, RPS3A, TBCA, YWHAG

Column: 41598_2024_51427_MOESM2_ESM.xlsx-4_shScrDMSO_Jensen_Enrichr-Unnamed_503
Caption: DMSO and shMfn1 TMZ cells, respectively, detected in three replicates per condition (Supplementary Dataset **S1**)  Supplementary Dataset S1
Genes (9): ACTG2, CHMP4B, CMPK1, CREG1, EIF2S2, GPC6, PPIB, SFPQ, YWHAH

Column: 41598_2024_51427_MOESM2_ESM.xlsx-4_shScrDMSO_Jensen_Enrichr-Unnamed_504
Caption: DMSO and shMfn1 TMZ cells, respectively, detected in three replicates per condition (Supplementary Dataset **S1**)  Supplementary Dataset S1
Genes (9): ACTG1, ATP6AP1, CCT5, CHMP4B, DCT, EIF2S1, MGAT5, PPIA, PPIB

Column: 41598_2024_51427_MOESM2_ESM.xlsx-4_shScrDMSO_Jensen_Enrichr-Unnamed_505
Caption: DMSO and shMfn1 TMZ cells, respectively, detected in three replicates per condition (Supplementary Dataset **S1**)  Supplementary Dataset S1
Genes (9): CCT4, EEF1D, GLRX3, GPC1, IGF2R, NARS1, PPIA, PPIB, VCL

Column: 41598_2024_51427_MOESM2_ESM.xlsx-4_shScrDMSO_Jensen_Enrichr-Unnamed_506
Caption: DMSO and shMfn1 TMZ cells, respectively, detected in three replicates per condition (Supplementary Dataset **S1**)  Supplementary Dataset S1
Genes (9): BASP1, CAPRIN1, DYNC1H1, GLRX5, LMNA, MYH9, PPIA, PPIC, VCL

Column: 41598_2024_51427_MOESM2_ESM.xlsx-4_shScrDMSO_Jensen_Enrichr-Unnamed_507
Caption: DMSO and shMfn1 TMZ cells, respectively, detected in three replicates per condition (Supplementary Dataset **S1**)  Supplementary Dataset S1
Genes (8): ATP6AP2, CCT8, GNAS, KIF5B, PFDN2, PPIC, RAB11A, VCL

Column: 41598_2024_51427_MOESM2_ESM.xlsx-4_shScrDMSO_Jensen_Enrichr-Unnamed_508
Caption: DMSO and shMfn1 TMZ cells, respectively, detected in three replicates per condition (Supplementary Dataset **S1**)  Supplementary Dataset S1
Genes (8): ARHGDIA, ATP6V1A, CCT7, CHMP2A, FKBP1A, PPIC, RPS3A, THOP1

Column: 41598_2024_51427_MOESM2_ESM.xlsx-4_shScrDMSO_Jensen_Enrichr-Unnamed_509
Caption: DMSO and shMfn1 TMZ cells, respectively, detected in three replicates per condition (Supplementary Dataset **S1**)  Supplementary Dataset S1
Genes (8): ARHGDIB, ATP6V1A, CYCS, GPC6, NEDD4, OTUB1, SFPQ, VCP

Column: 41598_2024_51427_MOESM2_ESM.xlsx-4_shScrDMSO_Jensen_Enrichr-Unnamed_510
Caption: DMSO and shMfn1 TMZ cells, respectively, detected in three replicates per condition (Supplementary Dataset **S1**)  Supplementary Dataset S1
Genes (9): ATP6V1A, CAPZA1, CCT5, COTL1, DCT, DDX5, UBA1, USP14, VCP

Column: 41598_2024_51427_MOESM2_ESM.xlsx-4_shScrDMSO_Jensen_Enrichr-Unnamed_511
Caption: DMSO and shMfn1 TMZ cells, respectively, detected in three replicates per condition (Supplementary Dataset **S1**)  Supplementary Dataset S1
Genes (9): CCT4, DDX5, EEF1D, MAN2B1, PDXK, PSMD12, QPCT, SIRPA, VCP

Column: 41598_2024_51427_MOESM2_ESM.xlsx-4_shScrDMSO_Jensen_Enrichr-Unnamed_512
Caption: DMSO and shMfn1 TMZ cells, respectively, detected in three replicates per condition (Supplementary Dataset **S1**)  Supplementary Dataset S1
Genes (9): BLMH, COPA, DCTN2, DDX5, DYNC1H1, FAM3C, HNRNPA2B1, MYH9, PSMD12

Column: 41598_2024_51427_MOESM2_ESM.xlsx-4_shScrDMSO_Jensen_Enrichr-Unnamed_513
Caption: DMSO and shMfn1 TMZ cells, respectively, detected in three replicates per condition (Supplementary Dataset **S1**)  Supplementary Dataset S1
Genes (9): CAPZA2, COPA, LAMA4, PDIA3, PFDN2, PSMD12, RAB11A, TSG101, UBE2K

Column: 41598_2024_51427_MOESM2_ESM.xlsx-4_shScrDMSO_Jensen_Enrichr-Unnamed_514
Caption: DMSO and shMfn1 TMZ cells, respectively, detected in three replicates per condition (Supplementary Dataset **S1**)  Supplementary Dataset S1
Genes (9): APLP2, COPA, COPE, CRMP1, FKBP1A, HDGF, PSMD11, THOP1, TSG101

Column: 41598_2024_51427_MOESM2_ESM.xlsx-4_shScrDMSO_Jensen_Enrichr-Unnamed_515
Caption: DMSO and shMfn1 TMZ cells, respectively, detected in three replicates per condition (Supplementary Dataset **S1**)  Supplementary Dataset S1
Genes (9): GALK1, NEDD4, OTUB1, PSMD11, PSMD13, SCARB1, SHISA5, SLC3A2, TSG101

Column: 41598_2024_51427_MOESM2_ESM.xlsx-4_shScrDMSO_Jensen_Enrichr-Unnamed_516
Caption: DMSO and shMfn1 TMZ cells, respectively, detected in three replicates per condition (Supplementary Dataset **S1**)  Supplementary Dataset S1
Genes (9): ADAM10, CAPZA1, CD81, FBLN1, HSPD1, PSMD11, PSMD13, USP14, YWHAE
